Paper: PMC7333078
Source: Rummagene, which extracts columns of genes from supplementary tables. Genes are given as human symbols even where the study used another organism, and not in the table's order.

Column: fvets-07-00315.nxml--Genes
Caption: reagent kit with gDNA Eraser (Takara, Dalian, China). The primers used are listed in **Table 1**  Nucleotide sequences of specific primers used in qPCRTLR1TLR2TLR3TLR4TLR5TLR6TLR7TLR8TLR9TLR10GAPDHGRIL-1βIL-6TNF-αIL-10COX-2Ssc-miR-338Ssc-miR-146bOligo dT-adaptorExogenous referenceUniversal
Genes (14): GAPDH IL10 IL6 PTGS2 TLR1 TLR10 TLR2 TLR3 TLR4 TLR5 TLR6 TLR7 TLR8 TLR9
